Paper: PMC8183707
Source: Rummagene, which extracts columns of genes from supplementary tables. Genes are given as human symbols even where the study used another organism, and not in the table's order.

Column: medi-100-e26062.nxml--Gene_Symble_sSymbleSymble
Caption: Using the filter criteria, a PPI network was then constructed, containing 10**2**  The hub genes of DKDFN1CCL2C3ALBKNG1EGFPTGS2CXCR2FOSCXCR1
Genes (10): ALB, C3, CCL2, CXCR1, CXCR2, EGF, FN1, FOS, KNG1, PTGS2
